Source: Rummagene, which extracts columns of genes from supplementary tables. Genes are given as human symbols even where the study used another organism, and not in the table's order.

Genes (5): CKAP5 GALK1 HOXB13 LINGO4 SPTB
Column: mmc2.xlsx-Table_S2-Unnamed_1
Caption: C-to-T conversion, ranging from 14.3% to 47% in these rabbits (Figures 1D and 1E; **Table S1**)  Document S2. Tables S1–S6

Paper: PMC8368781
